Source: Rummagene, which extracts columns of genes from supplementary tables. Genes are given as human symbols even where the study used another organism, and not in the table's order.

Genes (20): C1QTNF3, CTRB2, ADGRG1, SDHAF2, NEFH, GGPS1, PRSS8, GPT, SLPI, TMEM87B, IL7, COL3A1, SFTPD, LEFTY2, LCAT, PDGFRA, SERPINB2, GRIK2, ANXA5, SDCBP2
Column: ACEL-23-e14363.nxml--Gene

Paper: PMC11561702
